Paper: PMC6518313
Gene lists read by software from the paper's tables and supplementary files (Rummagene). Names were converted to human gene symbols, whatever the organism studied; row order is not kept.

Column: fgene-10-00424.nxml--Gene_or_candidate_gene
Caption: relevant conditions, together with affected genes and impact on blood cancers, is presented in **Table 3**  Hereditary genetic syndromes predisposing, in part, to blood cancers including B-cell lymphoma and multiple myelomaGroup 11ATMBLMFANCAMLH1MSH2MSH6PMS2NBNNF1PTPN11TP53Group 22BTKCTLA43ETV6FASFASLGCASP10KLHDC8BPAX5RBM8ASBDSSH2B3SH2D1AWAS
Genes (20): WAC, CBX7, SMARCD3, DNMT3A, CDCA7L, ULK4, PSORS1C2, CCDC71L, ELL2, CEP120, KLF2, PREX1, ATG5, RFWD3, MTAP, PRR14, SP3, JARID2, POT1, TNFRSF13B

Column: fgene-10-00424.nxml--Gene_target
Genes (7): DTNB, ASB15, SRCAP, PRDM1, AICDA, MYNN, MYC

Column: fgene-10-00424.nxml--Gene_symbol
Genes (24): ATM, FANCA, PMS2, PAX5, WAS, MSH6, PTPN11, FASLG, NF1, MLH1, SH2D1A, SBDS, RBM8A, TP53, BLM, NBN, ETV6, CTLA4, BTK, CASP10, SH2B3, FAS, KLHDC8B, MSH2
